Paper: PMC4971090
Source: Rummagene, which extracts columns of genes from supplementary tables. Genes are given as human symbols even where the study used another organism, and not in the table's order.

Column: fmicb-07-01186.nxml--Gene
Caption: Total RNA was prepared using RNAiso Plus (Takara, code no. 9**1**)  SYBR green primer sequences used for RT-PCRGAPDHHMGCRACAT2CYP7A1ApoBFASACC1
Genes (5): GAPDH, CYP7A1, HMGCR, ACAT2, FAS
